Paper: PMC8455523 (part 2 of 2)
Source: Rummagene, which extracts columns of genes from supplementary tables. Genes are given as human symbols even where the study used another organism, and not in the table's order.

Column: 41598_2021_98059_MOESM2_ESM.xlsx-Female_bias-Symbol
Caption: disease genes. The list used for FDA-approved drug targets can be found in the **Supplemental Dataset**  Supplementary Information 2
Genes (1098): MYOZ2, SEMA3C, ZBED6, RMI2, S100A8, IDO1, TMIGD3, SMIM5, ALOX5AP, TFF2, TMEM176B, C14orf180, CISH, GZMA, CCL11, MILR1, WFDC1, ADGRE2, PPP1R3C, LEF1, NEBL, HSPA1A, TMPRSS6, FOXS1, OTOP3, SUSD2, CXCL14, PTK6, AREG, NOS3, ADORA2B, CES4A, NODAL, ACTG2, TGFB2, PLAU, DPYSL4, ICAM5, MT1E, MAP1LC3C, AOX1, SIGLEC14, GPC6, MGARP, CPA4, PAMR1, RND1, TF, NR1D1, TPX2, CXCL9, SIK1, WIF1, LCNL1, SMOC1, TRPM5, FCGR3A, CXCL2, CARD18, LY6H, C12orf75, AKR7A3, SLC9A3, CCR2, PRPH2, SH2D1B, PSG4, CD8A, FFAR4, KCNMB4, CD69, GPR15LG, TLR2, STK32A, DPEP2, KRT86, CSTA, SCARA5, DUSP1, SLC2A3, FAM167B, REG1A, FCGBP, GREM2, PDK4, SCN3B, RASD2, PYURF, VDR, BIRC3, PTGDR2, G0S2, SLITRK4, MT1G, EVPLL, VNN2, RBM20, MAPT, NOX4, BMP8A, ACHE, TRPV3, DDIT4, THNSL2, SHISA3, ABCA9, ELANE, BEX1, ATP4A, APOA1, COL4A4, HLA-DQB1, CCL16, ENPP2, ETV4, FLRT3, HELT, C6orf132, KRT83, MSMO1, IL36G, IL2RB, DIO2, C11orf21, UGT2B17, CD86, F2RL2, PTCHD1, IGSF21, CLDN1, CHST4, H2AC8, TASL, SCX, LRG1, GALNT5, FAIM2, CTSW, IRS4, ANGPTL5, GPR17, GRIP2, ADH1B, DLK1, ZNF804A, NOG, SACK1D, KLRB1, GAL, ALOX15B, SFN, C16orf89, NOS1, PRG2, RHOXF1, VSTM2L, KCNB1, ANGPT4, PDZK1IP1, KLRC4, TFAP2C, CPB1, SLCO5A1, AK5, C4A, VAT1L, IRF8, C6, GCH1, GRIN2C, SLC38A4, PLA2G7, NEFL, GPC3, TNFAIP6, PROM1, GDF10, IP6K3, EGR2, TUBB2A, LSAMP, FCMR, F8, PVRIG, H2BC18, GPIHBP1, SEMA7A, B3GALT5, HTR7, HMOX1, FGFBP2, CHI3L2, KLK4, IL2RA, F2RL3, CCDC190, POSTN, CEACAM6, WFIKKN1, ECEL1, SPX, LIPG, PMEL, KRT19, MGAM, CST6, TIMP4, S100A12, MT-ND6, CACNG4, MAP3K7CL, ECRG4, PLIN4, CLSTN2, GAPDHS, NICOL1, CD68, KRTAP5-1, GABRR1, CCL8, HSH2D, TENM3, CUX2, TBX22, PNCK, CARD11, CYP4Z1, STEAP4, FAM163A, SLC1A3, APOC1, FAM25C, SPOCK1, TMEM63C, IRAG2, ALDH3A1, KRT17, RERGL, CLEC18B, NGFR, SORCS1, CCN2, COLGALT2, MSX2, SYT13, NPY, CAV3, PKHD1L1, COMP, EDNRB, LVRN, HLA-G, LPL, IDO2, LY6G6C, LINGO2, CD300LG, HAS2, TNNI2, APLNR, SLC25A18, ARRDC3, SLPI, POMC, BDKRB1, SMPX, SOCS1, BCL2L2-PABPN1, ROR2, IER5L, STAP2, COL4A6, MMP12, DCAF12L2, PXDNL, GALNT15, LAMC2, CDH19, AMN, EVI2B, ID1, AQP3, GZMM, PHLDA2, CMTM5, GZMK, PGPEP1L, SLC22A23, CHAC1, GDF15, CX3CL1, ENHO, RHCG, KRT14, HTR2A, MSMB, LRRC4, SPINK7, FOSB, KRTDAP, KRT16, CD300E, IRX2, KRT5, LILRB2, PROX1, GEM, PLA2G2A, DPEP1, PLIN5, CD163L1, PDE4B, ITGB8, LTB, HUNK, CPNE5, HLA-DQB2, TNFSF9, GADD45G, LGI2, SLN, MIA, OSR1, SPINK1, WSCD2, KLHL6, GATA6, MT1X, TMEM163, CD177, ANGPTL8, ADCYAP1, PNMA8A, MS4A2, TFF1, TMSB15A, IL31RA, SHC4, RAB15, PRG4, HAMP, NPTX1, CD180, ARTN, CSF3, ELN, PTX3, VIT, RTN4R, TMEM176A, BCL2A1, BRINP1, CDH26, MTHFD1L, CD3D, TRARG1, GALNT17, CXCR4, PPY, FNDC1, C2CD4C, CCL19, HLA-DRB5, LOC102724197, STAC2, NKG7, DERL3, KCNH2, CALHM6, SCN5A, BICDL1, CCL5, ZBTB16, IFI6, TCAP, FST, ITGA4, KRT13, P2RY6, LYZ, GLP2R, TMEM255A, TMEM100, CD24, USH1G, RUNX3, PPP2R2C, RASD1, APOBEC3B, HCK, APLN, BATF, KCNK5, COQ8A, RXRG, SAMD13, DLL4, H2BC8, ARHGEF35, SPRR1A, SIGLEC10, LOC102724159, SCN7A, FMO1, MFSD2A, SLC30A3, DSC3, PRAC2, SGK2, CD79B, FCN3, GABRR2, FBXL16, CYTIP, OLFM4, C17orf107, CAPN6, BARX1, RDH12, ICAM3, HS3ST2, GZMB, IFI30, SYT8, P2RX2, PEX6, EGLN3, GAS1, KIF19, SLC4A11, FBXW10B, CRNN, PTPN5, DSP, BEX5, FOXA2, HEY2, CDA, MYO1G, CTSG, CHRNE, LRRC10B, ANKRD22, PCSK1N, SEMA3G, NPTX2, IGFBP6, CPO, KRT2, NRXN3, HP, CD83, TMEM150B, H2BC21, CRISPLD2, ACSM1, C1QTNF9, DEFB1, PKP2, TUBB3, EXOC3L2, FBXO16, CORO6, SPTB, ADH1C, LYVE1, LAMB3, SLC14A1, RASSF9, BMP5, GPAT3, HOXA11, CCL13, USP2, KLRK1, ZNF559-ZNF177, CBLN1, P2RX1, PLA1A, PEG3, ELOVL6, CCDC163, CTAGE4, SDC1, COL15A1, S100B, SOCS3, TMEM37, MT1A, CYP4F12, ADAM28, ACSM3, BMP6, HBB, GJC3, LPAR5, USP6, AKR1B10, MAB21L2, FRMD1, HTR2B, C1QB, RBP4, C19orf73, PTPRQ, ANO3, ARNT2, IGFN1, IGSF6, SOST, SPON1, HPSE2, LGI3, IL17B, NXPH4, CBS, FLT1, SERPINE1, C2CD4B, HMGCS2, TFF3, SECTM1, OASL, ATP1A2, HSPA1B, TAC1, ABCA13, S100A9, ACTA2, TCERG1L, CYP1A1, MYBL1, IGFL1, ANKRD2, SLC27A2, HSD17B6, RSPO3, IGF2, IQCN, HS3ST3B1, TCIM, DAPK2, MEST, IL7R, SERPINB3, KRT7, HAS1, S100A2, BAIAP2L2, PLA2G2C, GOLGA6L9, NPPA, FNDC5, IGSF10, SQLE, HIF3A, GSTM1, H2AC20, NGF, SFRP1, GPR34, GGTLC1, CD7, TTPA, RAB3IL1, PSORS1C1, KY, KRT8, NGEF, FCGR2B, NPIPB11, ACADL, CNTN1, TBC1D3, KIR2DL1, CDON, NPR3, PTGDS, PROK1, EDN2, EDN1, SLURP2, APOB, FAM181A, RASGRP4, HSPB7, CCL4, SH2D2A, ADH1A, PWWP3B, DEXI, HOPX, C5orf46, TM4SF18, ABCA8, P4HA3, PSAT1, GPR171, PDE4C, GJA5, RHAG, GABRA4, NUGGC, H2BC4, DDX47, FCGR1A, CCT6B, CLEC10A, LRCOL1, PADI2, AADAC, MEDAG, CELF3, ROS1, SLC22A31, FMO3, CYP26B1, PLEK, OR2T8, TACSTD2, RADIL, LIPK, PTGER1, GPR153, C1QC, MCTS2, IL36R, TNNI1, DKK1, SAA2, MT1M, ZP3, FGR, SLC11A1, EDA2R, SNURF, GJB2, KRT4, CD22, PPL, RGS1, MAG, HES5, LGR5, IL33R, INHBA, MMRN1, CNR1, EGR3, STMN2, GGT1, RAET1L, LIPE, HCAR2, KRT1, GGH, MROH7, NRTN, NOMO3, SFTA2, REP15, ACTA1, TACR1, MS4A14, SCGN, ADAM12, TNFSF14, CRIP3, PGC, AGR2, PF4, FSBP, ISM1, LHB, FAM162B, H2BC5, MRAP2, SULT1A2, ENTPD3, DUSP2, SLC7A10, LGALS7, ZMYND15, MYORG, DBP, GNLY, NPIPB2, FAM3D, THRSP, METTL27, MYH6, GCG, SELL, PDCD1, RPTN, CRABP1, TPSG1, CMA1, SMN1, ETV7, KLK3, ARSL, SIT1, SAA4, HDC, FRAS1, PTAFR, PYGM, ZDHHC11B, CCL21, CHRM2, GYG2, LHX6, LAMC3, PIK3R3, PCK1, B3GALT2, PTGFR, NXNL1, TRIB3, TAGAP, EBI3, H2BC9, KCNJ15, S100A3, RTN4RL1, DAPP1, NCF1, IGSF5, DIRAS3, ACKR1, CTXND1, PLEKHA6, HLA-DQA1, TSC22D3, SLC5A9, KRT18, CXCL1, HLA-DOB, NREP, IRX1, CA12, RTN1, GPA33, GPRC5A, MT-CO1, FAM43B, LEP, APOL4, TNP1, PLAUR, CD5, PCSK9, TNC, PHEX, SSTR1, RASSF4, TNFRSF6B, SYBU, PALM3, ADIRF, CP, DOK7, APCDD1L, CCL3, PTGER2, PEBP4, SP6, NCAM1, KCNK2, LOC441239, WFDC2, UGT2B4, CNGA1, FGF1, LTF, CACNG1, CLEC18A, CDC42EP1, TMEM145, CA8, GLI1, SCD, MYMX, TLCD1, C4B, SLITRK5, CLEC3B, HOXC10, MSC, ERAP2, COL9A3, SAA1, RTP4, GPR68, PKP1, RSPO4, TPO, DIO3, DES, SAMSN1, NPY5R, FAM180A, PM20D1, ACTC1, FASN, SLC6A9, SGCG, ICAM2, SPOCD1, C19orf33, STON1-GTF2A1L, TBX5, OLAH, PTTG2, LCN2, MYOC, DOK5, GOLGA8Q, CYP3A5, GPD1, SIGLEC9, SFRP4, GRM1, RCAN2, UBE2QL1, SAMD11, HTRA3, DUSP4, GTF2H2, PITX1, CXCR3, LY86, MORN5, CYP4F11, CLDN11, TNNI3, HK3, KCNN4, MYH11, CEL, ACE2, CLEC7A, IGDCC4, ITK, CPAMD8, AKR1C2, ITIH4, DACH1, FABP3, ABCA6, CES1, LOC102724023, EIF5AL1, SLITRK6, CLDN10, GRIK2, KCNH8, CCN1, FABP4, MAMDC2, B4GALNT2, SPATC1L, NXPH1, ADGRL3, CYTL1, SERPINE2, TBX1, HOXA4, VSIG4, ORM1, ADGRG2, PRKCB, DIAPH3, GRHL1, NR2F1, DPT, ALDOB, CCL23, CD38, ADORA1, MYL4, PRELP, SMIM24, FHOD3, REELD1, ADORA3, SSTR5, JCHAIN, ADGRG3, COXFA4L3, CCDC181, CXCL8, MMP9, IVL, IL1RN, TRIM36, NR4A1, DYNLT5, ITGA11, MAL2, MAGEC3, DEPP1, BTK, DDX43, TNFRSF19, OXCT2, SNX20, PLEKHG6, ITGB2, EDN3, EFCC1, NPIPA5, ADM, MOXD1, OR51E2, C6orf141, PDE7B, FCGR3B, B4GALNT4, APOC2, OSM, EGFL6, KCNRG, CCND1, AQP7, CCL18, FZD2, IFIT1, SLITRK2, PTPRN, ADGRB2, DIO1, GPR183, DNER, ADRA2A, F13A1, SLAMF6, LIX1, DMKN, PMAIP1, KLHL38, SELE, TMEM59L, KRT23, DDR1, HRCT1, GOLGA8M, ITGA8, SOSTDC1, AASS, IL33, TNMD, ACSM5, EEF1A2, PDE11A, CEBPA, RAB38, TMIE, MXRA5, NCKAP1L, HSPH1, CA3, GTF2A1L, THSD7B, ALB, CKM, NCOR2, CD2, SLC1A2, H1-4, MIF, KRT6A, SCNN1G, SHISA9, MPZL2, ACAN, LILRB1, DKK4, RFX8, RYR2, SCG5, CCL14, IGSF3, DPP6, EDIL3, H3C10, CAPZA3, TMED6, OVCH2, RAB33A, PNMA6A, IFITM10, NPY1R, CYP17A1, COL6A5, MYL2, TTC36, FOXG1, CCR5, KLK9, NRGN, CITED1, CLIC3, PDPN, C1QTNF8, MZB1, CD84, MYC, NPAS1, MACC1, FPR3, GPLD1, LILRA5, PDGFRA, MEOX1, NPIPB15, MASP1, AIF1L, PRKAR2B, VEGFD, CRLF1, HLA-DOA, SERTM2, PCP4L1, SLC19A3, RARRES1, CFP, RAP1GAP, SLC7A4, GPR27, NBPF3, CNTFR, INHBB, CD248, BTNL9, ABCC8, MT2A, ACKR4, SLC38A5, PLIN1, OLFML2B, FBN3, CCL2, IFI44L, CXCL3, SOX8, MGST1, GBP1, RANBP3L, UPK3A, WDR86, GLUL, RAB3B, PRF1, HHIPL2, SPRR2G, SLC6A1, PCSK6, KCNK3, AGT, HCAR1, SSC4D, CCK, CYP4B1, MUSTN1, TNNC1, THBS2, LDLR, DAPL1, IL24, TRIB1, LONRF2, GRIA1, CD3E, SIRAL2, SLCO2A1, UGT2B15, ADRA1B, SERPINB7, PDZD2, KCNK1, NKX2-3, YPEL4, GAD1, NDNF, CPT1C, FXYD7, RASL11B, GSTT2B, CSF2RB, CDKN3, OLFM2, BHLHE41, NUPR2, TREM2, ARG2, MPEG1

Column: 41598_2021_98059_MOESM2_ESM.xlsx-FDA_drugs_and_sex-bias-SexBias
Caption: disease genes. The list used for FDA-approved drug targets can be found in the **Supplemental Dataset**  Supplementary Information 2
Genes (144): P2RY12, ATP1A2, GLP1R, NPC1L1, HBA1, VDR, HTR1B, GLP2R, DPEP1, GRIN2C, PGF, KCNH8, CACNG4, F5, GABBR2, LCK, CACNA1H, SSTR1, ADH1A, AMY2A, LAMC3, LAMB3, PDGFRA, CYP11A1, CD3E, GABRA4, CYP3A5, ADH1B, JAK3, FGG, CXCR4, FGR, CACNA1G, PGR, CA9, RXRG, ADORA1, PDE4C, CCR5, HPD, FGFR4, CYP17A1, LAMC2, SCN7A, CACNB2, MGAM, COL24A1, IL2RA, BHMT, GRIA1, KCNB1, TACR1, TPO, ITGAL, DHFR, SRD5A3, CACNG1, KCNK2, PDE4B, DRD4, SLC18A2, HCK, ADRA2A, PDE7B, CACNA1I, FGA, IL2RB, CTLA4, ADRA1B, TUBB2A, SNAP25, EPHB4, PTK6, KCNN4, ESR1, PTGER1, SCN3A, PPARG, CD52, COL1A1, PAH, TUBB3, CNR1, PTGFR, MT-ND6, CCND1, DDC, CA12, ACHE, ADORA2B, ADH1C, PTGS2, IL1B, DIO1, CD2, CA3, FLT1, PTGER2, FASN, SSTR5, RYR2, ATP4A, SLC6A1, CHRNE, KCNA5, KCND2, KCNQ3, PDCD1, HTR2A, KCNJ11, SCN5A, CSF3R, BTK, EDNRB, CD3D, HTR7, COL28A1, COL4A4, ACE, LEPR, COL1A2, SCN3B, COL4A6, COL6A5, MAOB, ITK, CD86, KCNK3, BCHE, ABCC8, CHRM2, KCNG1, F8, KDR, HTR2B, KCNH2, COL15A1, CA6, PTGIR, KCNA4, ITGA4, TUBB2B, GRIK2, ADORA3

Column: 41598_2021_98059_MOESM2_ESM.xlsx-Genelists-FDA_approved_drug_targets
Caption: disease genes. The list used for FDA-approved drug targets can be found in the **Supplemental Dataset**  Supplementary Information 2
Genes (657): COL4A3, NDUFA10, SLC6A3, HSD3B2, COL2A1, ATP2C1, HTR2C, CACNA2D1, COL5A3, GNRHR, GABRB2, SIGMAR1, CD86, NDUFAF4, SRD5A1, PTGS2, CACNG1, CXCR4, SRD5A2, NDUFA6, ALK, ADH1B, PTGER1, KCNQ3, SLC12A1, EPHA2, IL6ST, PTH1R, FGFR1, MGAM, GALNT8, ADRB3, COL15A1, TUBB4B, POLD1, GSR, MET, COL18A1, CSK, SLC22A6, GART, KCNJ2, CALCR, KCNS1, PDE1B, GGCX, COL5A1, BHMT, CACNA1S, PDE6D, GCGR, NDUFA5, ATP1A4, COXFA4, DPEP1, CSF3R, NDUFA12, EPHA7, AVPR1B, CA9, IMPA1, PDE4C, LAMC2, SNAP25, KCNMA1, ADORA1, KCNH5, HMGCR, ALDH5A1, CACNA1E, RARB, GHRHR, ADA, ATP4A, SLC22A8, NDUFAB1, KCNA4, GRIN3B, FGR, ADRA1A, IL6R, HTR1D, GRIK4, HCK, EPHA1, ADORA2B, TRPM8, KCNB2, KCNA7, CNR1, TYK2, MTNR1B, CA4, GABRD, IFNAR2, GRIA4, LAMB2, COL4A2, CHRM4, TEK, HTR1B, ATP5F1D, NDUFV3, CD80, SRMS, SRC, CSF2RA, S1PR4, CACNB3, RARA, KCNG1, EPHA10, GABRA3, FGG, NR1H4, GRIK2, TOP2A, VAMP2, HTR4, PDE2A, PDE4B, COMT, IL1B, IGF1R, YES1, HPD, KCNH6, CHRNA3, COL6A6, NDUFB1, PLAT, HTR2A, ADRA2C, KCNA1, ABL1, GABRP, DPP4, CD3E, HDAC4, NDUFB5, NDUFC1, HDAC9, NDUFA13, CRBN, PDE4A, NDUFS5, KCNK2, SLC6A1, CA2, PDE6G, HCN4, EGFR, NDUFA8, PTGER4, SCN9A, KCNJ5, KCNC1, JAK3, CASR, BTK, GABBR1, GUCY1A1, SLC12A3, EPHA8, GLP1R, PDE8A, ADRB1, SCN3A, CHRNB4, SV2A, NDUFS4, SSTR4, SCTR, HCRTR2, HCN2, AVPR2, GRIA2, CACNB1, KCNA5, NDUFA11, CACNG6, KCNH1, KCNN4, CD19, CHRM1, F10, SCN8A, ABAT, NDUFB11, KCNA10, IL12B, TOP1MT, IMPDH1, PDE6C, COL11A1, FGFR2, GRIN2A, DIO1, CDK6, TNF, KCNB1, S1PR5, CD33, DCK, SLC12A2, ABCC9, TUBB4A, MME, HDAC10, F2, KCNV2, PDE7B, PDE3B, BHMT2, CA13, HDAC1, GABRA5, KCND3, KCNJ8, LAMA2, ERBB2, TNFRSF8, FAAH, SLC18A2, ITGB3, CHRM5, ALOX5, CYP17A1, ITGB7, ESR2, CYP3A4, GRIN1, KCNS3, RXRA, ADRA2B, TRHR, GLRA1, GUCY2C, PDE6H, C5, CACNA2D4, CYP3A7, THRA, CACNA1A, CACNG7, SCN11A, TYMS, AR, CYP19A1, CACNA1G, NDUFAF1, HDAC5, DNMT3A, CHRNA4, IL11RA, VEGFA, SCN2B, KCNK9, KCNQ4, DRD2, ODC1, INSR, PTGIR, PDE1C, DRD5, HRH4, CYP3A43, EPHA3, BDKRB2, S1PR2, COL11A2, ADH1A, DDR2, PDE1A, FGB, HTR2B, KLKB1, LEPR, FGFR4, SSTR2, HRH1, COL4A1, SCN2A, SCN5A, KCNH3, RAF1, ATP1A2, CACNB2, GRIK3, CACNA1F, COL6A3, CD3D, LAMA1, NDUFB3, ADRA1B, TUBB3, COL4A4, NDUFB6, PDE3A, CACNG4, SCN4B, POLA1, GRIK5, PTGS1, NDUFA9, LYN, SLC28A1, PDGFRB, COL24A1, IFNAR1, MAOA, MAP2K2, TLR9, TSHR, SSTR1, NDUFS2, SSTR5, NDUFA2, PAH, MC2R, TUBB8, NDUFS6, GSK3B, EEF2, ERBB3, GHR, AGTR1, IFNGR1, GPD2, KCNG4, PARP2, COL6A1, FKBP1A, KCNK18, ITGA2B, NDUFA1, CYP11A1, GABRA2, IL6, LAMC3, EPHA5, PPIA, ACE, JAK2, EDNRB, FASN, GRIN3A, CSF1R, PGR, PDE9A, MS4A1, S1PR1, TPO, DRD3, KIT, IFNGR2, CLCN2, BCR, PDGFRA, CHRNB1, ADORA3, ATP1A1, SLC6A2, TNFSF11, FDPS, SCN3B, KCNC3, CACNA1D, MMP1, KCNH8, MMP13, COXFA4L2, CYSLTR1, CCR5, PDE6A, PGF, SCN1B, CHRND, CFTR, KCNQ5, NDUFB8, EPHA4, KCNV1, CACNA1H, BLK, FYN, MTTP, NDUFAF2, ADRA1D, NDUFA3, OPRM1, CHRM3, POLE, HPRT1, RXRG, NDUFAF3, MAOB, OPRD1, TLR7, GAA, PPARG, CD3G, ABCA1, GABRE, ATP1A3, PDE4D, RYR3, KCNS2, TACR1, GLP2R, NDUFS1, PLG, KCNF1, HDAC7, RXRB, NDUFS3, KCNK3, CMPK1, ITK, CYP3A5, CHRNE, TOP1, P2RY12, GABRA4, CA1, KCNA3, COL6A5, PTK6, GRIN2B, CACNA1B, PPAT, PDE5A, ACHE, LAMA3, SLC22A11, LAMC1, PTGER3, DGAT1, EPHB1, RET, NDUFB9, RARG, RYR2, RRM1, KCNG3, HTR7, PDE6B, TNFSF13B, KCNA2, EPOR, NR3C1, FLT1, IL17A, KCNQ2, FGFR3, HDAC3, TOP2B, KCNC4, DRD4, CA7, GABRG2, PTGFR, MMP8, KCNG2, PARP3, CACNA2D2, ABCC8, NDUFV1, IL2RA, NDUFS8, FGA, NPC1L1, KCNK10, GABRA6, CA14, FLT4, COL4A5, COL4A6, KEAP1, LIPF, HBA1, CHRNA2, NPR1, COL3A1, GABRB3, KCNC2, ADRB2, SCN7A, GRIA3, SLC29A1, OXTR, ITGAL, MAP2K1, PSMB5, VEGFB, SLC6A4, CD52, COL6A2, CYP2D6, CHRM2, PARP1, CDK4, XDH, RRM2, CCND1, IMPDH2, PPARA, TUBB2A, KCND1, PDE8B, NDUFB2, EPHB3, COL1A2, REN, ALDH2, TRPV1, NDUFB10, NR3C2, COL28A1, TUBB, SCNN1A, COL5A2, HDAC2, EPHB4, NDUFC2, ADH1C, DRD1, CACNG3, TUBB2B, GABRG3, SLC5A2, HDAC8, HCN1, PDE10A, PRPS1, SCN4A, F2R, CACNB4, VKORC1, TUBB6, GRIN2D, GABRA1, ADRA2A, COL27A1, KCNH2, BCHE, GUCY1A2, KCND2, KCNQ1, KCNJ11, GABRG1, TYR, LAMB3, SMO, CACNG5, CPS1, IL2RB, CCKAR, F5, MPL, F8, CHRNA1, TUBB1, GRIA1, JAK1, LCK, NDUFB7, BRAF, GABRB1, CHRNG, EDNRA, FN1, TAAR1, PGA5, CTLA4, LAMA5, CA3, DHFR, CA12, SERPINC1, PDCD1, OPRK1, NDUFS7, LHCGR, CACNG2, DDC, NDUFA7, CD2, DHODH, FSHR, SCN1A, EPHA6, GRIN2C, ADORA2A, CACNA1C, ERBB4, ITGA4, TRPA1, SRD5A3, GSK3A, DNMT1, SLC22A12, TH, VDR, PIK3CD, GRIK1, CACNA1I, NDUFB4, SSTR3, UGCG, ESR1, HCRTR1, EPHB6, CACNA2D3, CA5B, CHRNB2, KDR, FRK, PDE7A, MTNR1A, HDAC6, GABRQ, PNLIP, HTR1A, HCN3, RYR1, HRH2, HTR3A, FLT3, S1PR3, GUCY1B1, LAMA4, CA6, IL1R1, MAPK11, COL1A1, NDUFV2, CYP11B1, PTGER2, HTR1F, KCNH7, AMY2A, ABCB1, ANO1, HDAC11, CACNG8, LAMB4, THRB, KCNH4, MMP7, CA5A, SCN10A, EPHB2, LAMB1, AVPR1A, TXNRD1, GABBR2
